Paper: PMC8403201
Gene lists read by software from the paper's tables and supplementary files (Rummagene). Names were converted to human gene symbols, whatever the organism studied; row order is not kept.

Column: gtmb.2021.0066.nxml--Gene_symbol
Caption: OSCC and the AIC value was 1027.12. The detailed prognostic analysis is shown in **Table 2**  The Detailed Information of Five Prognostic Messenger RNAs Significantly Associated with Overall Survival in Oral Squamous Cell CarcinomaHOXA1CELSR3HIST1H3JZFP42ASCL4
Genes (5): ASCL4, CELSR3, H3C12, HOXA1, ZFP42
